Source: Rummagene, which extracts columns of genes from supplementary tables. Genes are given as human symbols even where the study used another organism, and not in the table's order.

Genes (71): ARNT2 ETS1 HESX1 FOXP3 PAX5 E2F5 TP63 ZNF683 RORC VDR ZMAT4 SMAD1 HLX EHF EGR3 ISL2 ZFHX3 ZNF697 EPAS1 BMAL2 MITF GTF2IRD1 NR1H3 TCF7 BHLHE41 VENTX IKZF2 MYCL ZNF507 OTX1 AHRR LTF BCL11A BACH2 SPIB PRDM5 OVOL1 ZNF704 NFATC2 TFCP2L1 ZNF831 TFAP2C MSC SPI1 IKZF3 CREB5 ETV3L GATA6 ZNF853 TIGD3 NR6A1 TEAD2 KLF4 BATF2 ZNF385A OLIG2 EGR2 ZBTB32 EBF1 JDP2 NFE2 LEF1 ETV5 POU2AF1 ZNF827 FOSL1 ZNF860 GCM1 EOMES TFEC KLF12
Column: pone.0233543.s015.xlsx-AllCandidatesTFs-TF_Symbol
Caption: S5 Fig and **S5 Table**  Differential gene expression and ratios of human transcription factors.First sheet: Differential gene expression and ratios of human TFs presented in S5 Fig. Second sheet: Differential gene expression and ratios of all known human TFs expressed in our immune cell dataset (n = 1112). Third sheet: List of all known human TFs not expressed in our immune cell dataset.(XLSX)  Click here for additional data file

Genes (1107): THYN1 ZNF835 GLYR1 MEIS3 ZNF658 MAFG ZNF674 PA2G4 EBF3 ZKSCAN1 TFAP2C GATAD2A ZNF70 DEAF1 ZNF621 ZNF414 ZNF714 ZNF746 SIX5 MYRF ZFHX3 ZNF641 ZNF260 ZNF791 ZNF490 ZNF703 ZNF623 ZNF484 BAZ2A KLF13 MEF2B ZNF532 CC2D1A SP140L ZNF385A PCGF6 SMAD3 RFX5 ZNF154 SCML4 ZNF318 GABPA NFATC3 SETDB2 ZNF462 ZNF30 EBF4 REPIN1 PAX6 PRDM15 ZSCAN31 ZNF696 CREB1 ZNF620 ZNF496 TIGD7 ZNF614 CENPX JRKL ZNF207 ZNF569 SNAI3 CDC5L ZNF284 ZNF408 FOXK2 ZNF8 ZNF644 HES1 HDX DNTTIP1 UBP1 ZNF606 ZNF540 NR3C2 ZNF251 ZNF558 ATMIN ZNF880 GTF2IRD1 TTF1 SATB2 STAT2 SAFB REXO4 PPARA FOXD2 NR1D1 ZBTB3 ZNF574 FIZ1 IRF3 TCF20 GTF2I E2F6 FOXN2 ZNF740 DDIT3 MEF2D ZNF83 PIN1 ZNF765 ZNF559 ZBTB37 ZNF627 ZHX3 ZNF219 FOXJ3 MTERF4 ZBTB40 ZEB2 ZFX ZNF138 MAFK ZNF71 ZNF329 ZNF595 ZNF184 MYSM1 ZNF576 ARNT2 ZNF616 LCORL BATF2 ZNF383 ZNF470 ZNF384 TSC22D1 ZBTB10 ZNF804A FOSL1 ZNF580 XBP1 JUND ZNF799 ELF2 ZNF358 ZNF440 IRF7 ZNF589 ZNF837 E2F5 ZNF3 ZNF879 ZNF84 DNMT1 ZNF503 KMT2B HOMEZ USF1 ZFP3 NACC2 ZNF514 ZNF554 ZNF239 ZNF202 ZNF711 NFYA ZNF135 NFKB2 ZSCAN29 TWIST1 MXD3 ZNF551 RELA VENTX ZNF692 GATA6 ZBTB1 RREB1 BACH1 ZSCAN26 NCOA3 ZNF529 TCF12 ZNF583 ZNF844 MECP2 MYCL ZNF737 IRF6 ZNF93 OVOL1 BMAL2 SOX8 NR3C1 HLX ZNF662 ZNF79 PURA ZNF563 HOXC4 CENPT ZFP82 LBX2 E2F3 NR2C2 ZSCAN25 MEOX1 L3MBTL3 ZFP14 SMAD5 NR4A2 ZNF600 ZNF875 MYBL1 ZNF197 ZNF80 ZNF598 ZNF841 RUNX2 MBD4 ZNF777 KIN ARID5A ZNF438 RFX1 ZNF433 TIGD3 FLI1 TET1 NFIC ZNF761 ZNF394 SNAPC5 MBNL2 TCF4 ZNF266 HIC1 ZNF768 MAFB KLF5 FOXO1 POGK ZBTB16 PDX1 ETS2 ZNF486 PURB GTF2B ZNF506 HOXB3 TRPS1 RLF ZNF35 ANKZF1 SOX7 ZNF76 CARF KLF6 PBX2 TIGD6 ZNF121 NFYB ZSCAN18 ZNF469 AR STAT6 BORCS8-MEF2B BAZ2B ZNF280B ZNF117 ZNF710 ZFP57 ZNF776 DPF3 SCMH1 DOT1L CEBPA ZKSCAN7 ZNF226 ZNF350 STAT5A NR6A1 XPA ZNF550 ZNF701 MTF2 ATF2 ZNF33B PRR12 ZNF275 ZNF547 ARNT PRDM1 RFX7 BHLHE40 ZNF180 FOXO3 ZNF789 PHF20 ZNF16 ZNF611 ZNF175 ZNF552 CREB3L2 ZNF256 ZBTB25 ZNF652 MZF1 HMG20A GMEB1 ZNF141 DBP ZNF136 ZNF480 ZXDA ZSCAN21 ZNF416 GFI1 NR1H2 ZNF34 MITF RBAK ZNF671 ZNF287 RBSN MAF ZNF235 ZNF605 HSF1 ZNF613 ZNF630 KAT7 HIVEP2 ZNF654 WIZ VDR DMTF1 ZNF189 NFKB1 VEZF1 CGGBP1 KLF12 ZNF587B ZBED6 SP2 ZBTB41 ZBTB32 JDP2 OLIG2 KLF8 ZNF501 ZNF217 HOXB4 FOXM1 ARHGAP35 PREB ZNF277 TIGD1 ZNF512B KLF9 ZNF582 ZNF597 MEF2A ATOH8 ZNF32 PPARD ZNF561 NFXL1 ZNF516 CXXC5 SALL2 ZNF155 PRDM4 ZFHX2 ZNF449 ZNF707 ZNF527 ZBTB12 ZNF33A ZNF615 ZNF429 SOX12 ZNF148 ZNF585A BNC2 ZNF430 TFEB ZNF182 NRF1 ZSCAN20 ZNF747 MAFA JUNB THAP11 YBX3 ZNF660 ZNF14 ZNF836 ZNF584 STAT5B ASCL2 NR2C1 ZNF444 ZNF853 ZNF345 ZNF354B ZNF426 ZNF493 GCM1 PRDM10 AKNA GZF1 ZBTB17 OLIG1 ZBTB42 ZBTB26 ZNF717 TFAP2E FOXO4 TFCP2 AHDC1 CTCF FOXP3 CEBPD ZNF883 ZNF233 GATAD2B TP53 FOXK1 ZNF709 TEF FOXP4 ZNF764 CEBPZ ZNF568 ZNF24 ZNF20 THAP12 ZNF680 ZNF691 SMYD3 PHF19 CLOCK PRDM8 ZFPM1 POU2F1 BACH2 ZNF763 ZNF575 ZNF367 POU2AF1 ZNF282 SREBF2 ZNF441 ZNF816 ZBED5 SAFB2 MTERF3 SLC2A4RG ZNF324 TCF3 ZNF487 ZNF672 ZNF586 INSM1 ATF5 SOX4 ZBTB7A CREBL2 ZNF341 ZNF565 ZNF790 ZNF281 FOXP1 ZBTB21 ZXDB IRF2 HHEX ZNF267 ZNF653 GATA3 CEBPB DR1 ZNF322 ZNF668 ZNF736 SOX13 HMG20B ZNF749 ZNF557 CREM ZNF7 ZBTB4 ATF6 ZNF543 TMF1 ZNF112 IKZF4 ZHX1 MYPOP CHAMP1 HMBOX1 ZKSCAN8 HEY1 ZNF181 ZSCAN5A SKI ZNF415 ZFP28 CENPS ZNF629 CREB5 IRF9 ZIK1 PATZ1 ATF6B ZNF704 ZNF250 CXXC1 ARID3A ZNF567 TIGD2 ARID3B HES6 RFX2 ELF4 ZNF793 MGA ZNF609 ZNF891 SKIL SP110 ETV3 TEAD2 AEBP1 ZNF808 SOX5 ZNF524 ZNF428 POU6F1 ZNF101 SREBF1 ADNP THAP9 ZNF222 ZNF28 ZNF549 CREB3 ZNF511 ZNF888 ZMAT4 CEBPG ZNF37A ESRRA ZNF366 ZNF587 PHF21A ZFTA ZFP69B NFATC2 TRERF1 BPTF SMAD4 LEF1 ETS1 ATF4 REL MYNN ZSCAN9 FBXL19 HMGA1 ZNF664 SETDB1 ZNF124 IRF1 RXRA ZNF518A ZNF473 FOSL2 SRF ZNF530 BCL11A ZNF451 ZSCAN2 CREB3L4 ZNF528 THAP8 ZNF268 ZNF813 E4F1 RORA ZNF821 ZNF17 GPBP1 GTF2IRD2B CAMTA2 ZNF510 NR4A3 ST18 ZNF354C CASZ1 GLI4 THAP1 ZEB1 GTF2IRD2 YY1 ZNF43 ZNF827 JRK ZNF675 TGIF1 GLI1 DRAP1 ZNF688 ZNF852 HBP1 ZNF460 GLMP CAMTA1 HOXB2 SNAPC4 ZNF347 CSRNP2 ZNF225 MAFF THAP7 AKAP8L ZNF667 ZNF26 ELK4 TERF2 ZBTB49 TFDP2 ZNF236 ZNF264 ZBTB11 ZNF594 ZNF335 RBPJ LIN54 ZNF684 ZNF316 KLF16 AHR ZNF706 ZNF208 ZNF81 KMT2A RUNX3 NAIF1 ZNF485 SP1 ZNF784 STAT4 THAP2 ZNF436 ETV3L ZNF132 ZNF85 ZNF665 ZNF619 IKZF3 ZNF75D NFE2 ZNF718 ZNF467 LYL1 ZNF44 ZNF700 ZNF655 ZNF382 SP4 TSHZ3 TET2 OTX1 SPIB RARA FOXH1 ATF7 PAX5 SP140 SNAPC2 ZNF592 ZNF23 ZNF814 FLYWCH1 IKZF1 EHF ZNF45 NFIA ZBED1 ZNF766 GLIS2 ETV7 BHLHE41 KLF7 ZNF780A ZBTB18 ZNF577 MLXIP ZNF205 ZBTB9 ZNF420 MEF2C ZNF133 PPARG ZBTB35 EPAS1 MNT TRAFD1 KDM2A ZNF273 SP100 ZNF571 NCOA2 ZBTB5 ZNF697 FOXJ2 ZNF687 MTERF1 POU2F2 ZNF562 NRL E2F2 ZNF443 ZNF570 ZNF677 ZSCAN30 MTERF2 THAP4 TCF7L2 ZBTB39 ZFP1 BCL6 ZNF324B HMGN3 ZFP69 RBCK1 FOS ZNF397 ZNF599 EBF1 ZNF140 ZNF285 ZNF770 HSF2 BATF3 LCOR ZBTB38 ZBTB24 BRF2 ETV6 CREBZF ZNF107 ZNF146 ZNF830 ZNF579 ZNF628 RXRB TSHZ1 TFEC ZNF134 PBX3 ZBTB44 MSC ZNF678 NFX1 ZNF461 NFE2L2 ZNF354A ZNF319 THAP6 ZNF681 NFE2L1 HLF MSANTD3 ZNF169 NFIL3 ZBED4 ATF3 ZNF212 REST ZGPAT GTF3A TFCP2L1 ZNF263 BCL11B ZNF304 ARID2 ZNF331 HIVEP3 ZZZ3 ZNF573 ZNF564 ZNF497 RFX3 EEA1 MYBL2 NFE2L3 ZNF787 ZNF75A TBP ZNF12 IRF4 PAX8 ZNF555 ZNF333 ASH1L ZNF77 FOSB GMEB2 EGR1 ZNF257 ZNF639 NFATC1 ZNF74 ZNF398 KDM2B ZNF500 ZNF845 ZNF846 GLIS3 STAT1 ZFP91 AHRR ZNF432 SETBP1 ZNF548 SON ZNF41 THRA ZNF48 ZNF165 ZFP30 ZNF581 MXD4 ZNF471 ZNF10 MSANTD4 ZNF782 ZNF773 CHCHD3 HESX1 KLF2 ZNF823 TCF7 ZKSCAN5 ZNF850 ZNF517 E2F1 ZNF346 TBPL1 ZNF431 NR2F6 ZKSCAN2 ZNF683 FOXN3 ZNF234 ZNF142 ZSCAN32 FOXJ1 ZNF800 SPI1 JAZF1 ZNF544 ADNP2 MXI1 KDM5B ZNF829 ZNF91 E2F4 ZFP62 MBD6 YBX1 ZNF439 PBX4 NR1D2 PROX2 ZBTB20 TSHZ2 THRB RARG ZSCAN12 TERF1 ZNF502 ZFP90 SNAI1 ZBTB43 ZNF365 ZXDC ZNF669 SPEN TOPORS IKZF2 ZUP1 PLAG1 EGR2 TBX21 ZNF783 ZNF25 TGIF2 MLX ZNF608 ZNF276 ZNF2 ZNF670 ARX ZNF786 RAX ZNF518B HSF5 ZNF254 ZNF253 ZNF596 THAP5 NCOA1 RAG1 KLF10 ZNF274 STAT3 ZNF778 ZNF227 HES2 ZBTB7B USF2 TBX19 ZNF326 AKAP8 ZKSCAN4 ZNF483 ZNF785 ZBTB14 NKX3-1 TFDP1 ZNF860 GLI3 MYT1 ZNF224 ZNF507 PCGF2 ZNF232 ZNF418 BMAL1 PRDM5 ELK1 TFE3 ZNF396 RELB ZNF417 GPBP1L1 ZNF286A ZKSCAN3 ZFY RUNX1 ZBED11 CSRNP1 NR4A1 ZNF585B MAZ NFAT5 ZFP92 ZNF100 MXD1 ZBED3 ZBTB48 CEBPE THAP3 ZNF772 ZC3H8 ZNF474 HIVEP1 ZNF317 ESR2 ZFP41 ZNF407 ZFP64 E2F7 SP3 ZNF92 SRCAP HIC2 ZNF646 MBD1 PRMT3 EOMES NR1I3 OSR1 ZNF211 CUX1 ZNF223 ZNF337 ZNF296 ZNF229 ZNF280C ERF ZNF831 ZNF624 ZBTB33 ZNF404 IRF8 ETV5 HINFP MYB ZNF607 ZNF865 NKRF SMAD1 CIC ZNF283 NPAS2 MBD2 ISL2 KCMF1 ZNF230 NR1H3 TCFL5 ZNF525 ZBTB6 ARID5B MBD3 ZNF195 ZNF519 ZNF280D ZNF513 ZNF780B ZNF805 ZNF395 ELF1 ATF1 ZNF775 ZBTB47 ZNF320 ZNF143 JUN NFYC ZNF410 ZNF174 EGR3 ZSCAN22 IKZF5 ZNF708 TP63 SATB1 ZNF200 ZNF512 ZNF468 KLF11 ZBTB46 L3MBTL4 ZNF302 ZNF90 ZNF300 ZNF69 NME2 ZNF699 ZFAT TET3 ZGLP1 ZBTB2 ZNF248 PRDM2 PHF1 ZNF649 ZNF721 ZSCAN16 AHCTF1 PLSCR1 NFIX ZNF343 BBX ELK3 MAX ZNF446 AEBP2 ZNF57 USF3 ZNF419 TFAP4 ESR1 ZBTB22 KLF3 ZNF618 ZBTB34 BATF SGSM2 RORC LTF ZFP37 ZNF18 ZNF22 HIF1A CENPB ZNF391 ZNF213 KLF4 IRF5 TIGD5 ZNF626 ZNF546 ZNF160 ZMAT1 HOXA10 MTF1 PLAGL1 ZBTB45 ZNF526 ZNF689 MYC ZNF792 ZNF445 ZNF292 ZNF566 ZNF362 PLAGL2 ZHX2
Column: pone.0233543.s015.xlsx-Expressed_in_immune_cells-TF_Symbol

Genes (1101): ZNF274 ZKSCAN3 RXRB ZNF718 RELB ZBTB46 TCF7 KLF2 TP63 ZNF658 ELF4 ZNF426 PIN1 SOX8 BNC2 ZBTB43 CAMTA1 MYNN SATB2 IRF9 PRDM2 ATOH8 NR2C2 VDR ZNF410 ZNF780A ZNF519 ZNF331 ZNF397 GLIS2 HIVEP2 ATF7 ZNF273 NACC2 ZNF195 ZNF71 HOXC4 NFKB1 ZFP30 ZNF589 ZNF223 ZNF567 ZNF573 ZBTB24 ZKSCAN5 ZSCAN21 ZNF552 SMYD3 ZNF197 ZNF324 SAFB HHEX ZNF117 ARHGAP35 ZNF587B ADNP2 ZNF236 TIGD5 IRF6 TERF1 ZNF267 ZNF836 ZNF784 ZNF582 ZBTB22 ZBTB9 ZNF561 ZNF514 TIGD1 ZNF570 ZNF408 HSF5 KLRG1 ZNF697 BMAL1 ZNF680 SON ST18 ZBTB1 ZNF513 ZNF664 CUX1 E2F3 NFX1 HOXB4 MEF2A ZNF263 ZNF562 OVOL1 ZNF420 ZNF587 RORA ZNF292 PRDM10 NR2F6 NFIA ZNF595 ZNF543 ZNF101 ZNF613 ZNF608 ZNF764 OXSR1 STAT5A ZNF782 MBD2 ZNF681 FIZ1 ZBTB48 ESR1 ZNF844 ZEB1 SP110 CIC ZNF100 PLAG1 ZNF41 OLIG2 ZNF611 PAX6 ZNF441 JUND ZNF275 KLF5 GMEB1 SREBF2 ZBED5 ZXDB TMF1 ZNF814 ZNF254 ZNF548 ZNF500 ZNF626 NR1D2 ZNF554 E2F7 SNAPC4 POU6F1 CEBPA PCGF2 PRDM15 ZNF687 ARNT HES6 ZBTB34 TSHZ2 CENPT ZNF649 ZNF79 ZNF710 ADNP NFE2 CDC5L ZNF91 XBP1 NFYC ZBTB42 MAF ZNF669 MEF2D PHF1 SP140 ZNF345 ZNF280D PBX4 MYBL2 OTX1 NFIL3 PHF20 IKZF1 PKMYT1 LCOR CREB5 SMAD1 ZZZ3 ZFP92 NR2C1 ZNF304 ZNF296 SP100 ZBTB37 FOXN3 BAZ2A ZNF516 ZNF846 ZNF444 JRK THAP1 HSF2 ZNF574 ZNF565 ZNF891 ZSCAN29 ZNF487 ZNF280C ZNF592 ARID5B ZNF875 ZNF696 E2F2 FOSL1 FOXM1 ZNF510 NFIX GTF3A ZNF81 FOXK1 ZNF717 ZNF3 USF1 ZNF182 CHAMP1 KLF8 MECP2 ZNF460 ZFP28 ZNF205 ZNF786 ZNF559 NCOA2 ZNF354A PAX5 LEF1 SPEN AEBP1 ZNF563 ZNF841 SMAD3 TTF1 ZNF773 TIGD7 ZNF860 THYN1 ZFP14 CSRNP2 GTF2I ZNF581 ZNF805 RUNX1 CTCF MYBL1 ZNF35 MAFK HMGA1 ZBTB7A ZNF571 MGA GLIS3 ZSCAN25 ZNF75A E2F4 TFDP2 ZNF446 ZSCAN22 TWIST1 THAP4 ZNF148 POU2F1 MTF1 CC2D1A YBX3 MAFB ZNF33B ZNF766 ZNF823 CEBPB ZSCAN32 IKZF3 TFAP2E ZNF75D ZXDA ZNF845 NFE2L3 RUNX3 ZNF493 ZNF28 ZNF181 ZFP37 NFATC3 TET2 ZNF501 ZNF367 ZNF415 ZNF667 UBA2 TIGD3 ZNF586 ZNF503 TBX21 ZNF107 RBPJ ZNF174 ZKSCAN8 ZBTB17 ATF1 ZNF544 ELK4 TIGD6 E2F1 RFX3 ZFP62 RBAK ZNF507 ZNF467 ZNF20 KCMF1 ZNF607 TCF20 ZBTB3 ZNF547 SP3 NR4A3 TP53 MAPRE3 ZNF829 ZNF772 ZNF287 ZNF502 EGR3 EEA1 DRAP1 ZNF391 ZNF257 ZNF140 HOXB2 AKAP8L ZNF799 ZNF362 ZNF821 ZNF468 ZNF83 ZSCAN26 KLF12 ZNF25 ZNF629 ZNF624 ZBTB32 ZBTB14 ZNF451 MSANTD4 ZBTB4 MBNL2 PLAGL2 ZNF43 ZNF585B USF2 ZNF366 MAFF ZNF300 ZNF620 FOXP3 TEAD2 STAT5B ZNF222 ZNF33A BAZ2B HMBOX1 ZNF326 ZNF281 CLOCK MEF2C MNT ZNF34 ZNF436 CENPB ZNF569 ZNF124 ZNF675 HESX1 ISL2 ZNF677 ZNF232 ZNF671 ZNF160 VENTX ZBTB7B EGR1 HIVEP3 ZNF44 MTERF1 ZNF596 THAP8 TBX19 ATF4 ZNF506 ZNF575 ZFP41 ZNF132 ZNF787 SOX7 ZNF253 ZNF639 RORC ZNF480 ZBTB12 ZNF630 HIC2 RXRA E4F1 ZNF383 MYPOP REST SKI ZNF619 HLX STAT1 NPAS2 PPARD ZNF485 ZNF318 NAIF1 SPIB ZSCAN5A THRB ZNF17 INSM1 ZNF785 ZNF783 ZNF816 ATMIN ZNF264 ZNF668 BATF3 GZF1 EBF4 GLI4 ZHX3 IRF2 ZNF512 ZBTB45 MLXIP EHF ZNF765 SMAD4 ZNF763 ZNF790 ZBTB2 IRF8 ZBTB33 ZKSCAN7 SKIL PA2G4 ZNF550 THAP5 ZNF605 EGR2 ZNF749 TEF ELK1 MTERF3 ZSCAN9 ZNF358 FOS ZNF792 ZNF70 ZNF134 BRF2 ZNF77 NME2 EPAS1 ZFHX3 FOXN2 ZNF577 BHLHE40 TCF4 ZBTB39 KLF7 SATB1 DMTF1 ZNF365 ZBED11 ZNF689 PPARA HMG20B NFATC2 ZNF106 MEF2B CEBPE HIVEP1 ZNF165 ZBTB21 THAP11 ZNF277 TRERF1 FOXK2 IRF5 HINFP ZFP91 ZNF85 PATZ1 ZNF850 SALL2 FOXJ1 ZEB2 POGK BCL11A FBXL19 TGIF2 ZNF319 ZNF219 NR1H3 ZNF804A ZNF184 JDP2 ZFP1 ZNF234 MAFG USF3 DNMT1 ZNF431 THAP9 REPIN1 HES1 SP2 PRKRA MITF ZNF317 NRF1 MTERF2 ZNF169 SGSM2 ZNF628 ARID3A CREM ZNF579 ZNF430 HOXA10 FLI1 ATF2 FOXJ3 ZNF621 ZNF354B PRDM4 ZNF429 IKZF2 NR1H2 PBX2 PURA ZBTB35 PDHX ZNF627 THAP7 ZNF564 ZNF524 ZNF776 ZNF316 SETBP1 ZNF791 ZNF761 ZNF711 MXD3 TFAP2C HIC1 FOXH1 ZSCAN18 ZFY ZSCAN20 CREB1 ZNF335 NFYB ZNF324B MEOX1 E2F6 ZNF737 RFX5 ZNF337 TFDP1 NRL ZNF343 YY1 HBP1 POU2F2 ZNF239 ZNF341 DDIT3 ZNF394 ZNF511 TBP HIF1A PROX2 AHRR ZNF555 ZNF852 MBD1 BCL6 SRCAP EBF1 ZNF250 GTF2IRD2B LBX2 ZNF407 ZBTB6 ZNF14 ZNF674 KLF6 CREBL2 SOX4 PPARG ZNF614 ZBED4 ZNF853 TFEB TGIF1 IRF4 ZNF57 HES2 FOXP4 ZNF418 PREB IKZF5 THAP12 ZSCAN2 ZNF18 ZMAT4 ZNF470 TERF2 ZNF346 GATA3 ZNF778 SCML4 TOPORS ZNF347 ZNF714 ZNF568 ZNF74 ZNF704 KDM5B PRR12 ZNF546 ZNF302 ZNF280B ZNF721 ZNF138 ZNF121 ZNF549 ZNF432 IRF7 STAT3 ZFPM1 ZNF32 ELF2 ZFP82 ZNF830 ZKSCAN2 ZBED1 BATF SP4 ZNF268 BMAL2 MEIS3 ZXDC ZNF540 NR3C2 PLSCR1 ZNF440 ZNF93 ZBTB10 ZNF598 MXI1 ZNF780B ZNF37A ZNF251 ZNF84 ZNF333 MBD3 ZNF566 L3MBTL3 NFYA ZNF692 MSC ZNF76 ZNF529 ZNF212 KLF11 ZNF12 ZNF396 ZNF644 GTF2IRD2 ATF5 AKAP8 ZNF428 ETV5 GATA6 NFIC MXD4 ZNF202 ZNF655 SMAD5 RREB1 ZNF276 OLIG1 ZNF282 KLF16 MYB MBD6 GCM1 CREBZF ZNF471 NKRF ZNF10 ARID2 ZNF445 ZNF225 SOX5 ZNF26 ZNF641 ZNF606 ZNF740 L3MBTL4 ZNF283 ZNF662 POU2AF1 ZFTA NFE2L2 TRAFD1 ZNF260 HOXB3 ZNF200 ZFP69 ZBED3 PHF19 CREB3L4 ZNF469 ZNF175 NFATC1 ZNF227 ZNF813 ZNF618 ZBTB40 PURB PBX3 THAP6 BCL11B ZNF48 ZNF180 ZNF154 ATF6B JUN ZNF217 CARF ZNF580 RUNX2 ZFX ETV7 ZNF266 ZNF208 ZNF497 ZNF136 SAFB2 ZNF7 ZNF8 ZNF707 ZNF449 GATAD2A REL PRMT3 ZNF736 ZNF486 FOSL2 KAT7 ZFP69B BACH2 ZIK1 SP140L RAG1 ZNF30 RARG LTF ZNF609 MYC ZNF16 MAZ ZNF584 ASCL2 ZNF835 EOMES AEBP2 NCOA3 ZNF92 ZNF385A ZNF831 SETDB2 CREB3 TFCP2 RELA TCF7L2 AHR ZNF143 ARNT2 ZNF777 HMG20A DR1 ZNF652 ASH1L SIX5 ZNF141 ZNF329 ZGLP1 NR1I3 ESRRA ZBTB16 ZNF433 TCF12 CXXC1 ZNF793 ZNF230 ZNF594 ZNF443 ZNF404 GPBP1L1 ZNF709 ZNF789 ZNF557 ZNF770 KMT2A ZNF706 NR4A1 NR4A2 ZNF69 LIN54 IRF3 ZNF483 XPA NFKB2 TRPS1 ZBTB18 ZNF678 ZNF256 RFX7 ZNF322 CAMTA2 ZNF700 ZFP90 ZNF691 ZNF646 ZNF23 MBD4 ETV3 ZNF45 ZNF518A HEY1 ZFP64 HMGN3 ZNF320 TCFL5 ZSCAN30 STAT6 IRF1 ZNF615 ZNF419 ZC3H8 ZNF2 MTF2 ZHX2 HLF TFE3 ZBTB47 DNTTIP1 FOXO4 RFX1 SNAI1 ZNF699 GABPA ZNF24 TSHZ1 MYCL ZNF414 ZNF384 ZNF235 KMT2B KLF10 ZNF525 ZNF747 ZNF688 PRDM8 ZKSCAN1 ZNF417 STAT2 HSF1 FOXD2 RBCK1 ZBED6 ZNF211 ZNF670 PAX8 ZNF80 ZNF224 ARID3B HDX ZNF837 PRDM5 ZNF512B KDM2A TBPL1 ELF1 ZNF683 KLF9 ZBTB20 ZNF532 ZNF528 ZFHX2 ZNF654 LYL1 ZNF226 ZNF599 ZMAT1 SNAPC5 YBX1 MZF1 IKZF4 MSANTD3 STAT4 SNAPC2 ZNF583 ZNF623 GMEB2 SP1 RBSN MYSM1 ZNF133 GATAD2B MAX ZNF350 MLX SLC2A4RG CHCHD3 ZNF888 ETV3L GFI1 ZBTB41 ZNF22 KLF13 BPTF SNAI3 ETS2 ZUP1 BHLHE41 ATF6 SOX13 CEBPZ ZBTB38 ZNF462 ZFAT TFAP4 SPI1 AKNA ZNF213 ZNF768 ZNF207 ZNF703 FLYWCH1 BATF2 ZNF155 ZNF284 DPF3 ZNF530 ZNF672 ZNF684 ZNF879 ZNF473 DEAF1 CSRNP1 RARA ZNF517 HOMEZ GLI3 NFXL1 ZNF142 AHDC1 GPBP1 NR3C1 ZNF189 ZNF597 ZNF558 NFAT5 ATF3 ARID5A ZNF438 ZSCAN16 ZNF616 CREB3L2 TET3 ZNF665 SRF FOXP1 JAZF1 ZNF808 NR1D1 PRDM1 THAP3 ZNF146 ZNF775 ZBTB5 FOXJ2 TIGD2 ZFP57 THAP2 NFE2L1 UBP1 ZBTB49 ZNF551 RLF CGGBP1 ETV6 ZNF135 MTERF4 ZNF416 ZNF461 ZNF585A SREBF1 ZNF248 MYRF KLF3 ZNF354C TCF3 ZNF490 NCOA1 MXD1 VEZF1 AHCTF1 ESR2 ELK3 TSC22D1 ZNF286A ZNF708 LCORL ZNF800 JUNB ZBTB11 ZBTB44 ZNF653 TFCP2L1 GLI1 FOSB ZNF576 GTF2IRD1 GTF2B ZNF496 ZNF827 ZNF883 KDM2B ZKSCAN4 ZNF518B REXO4 ZNF701 ZNF90 DBP ZHX1 CEBPD ZNF865 ZNF229 PCGF6 SCMH1 KLF4 ZFP3 PLAGL1 ZBTB26 DOT1L PHF21A NR6A1 ZNF382 ZNF285 SOX12 CEBPG E2F5 ZNF880 BACH1 CXXC5 TFEC ZNF439 ZNF112 TET1 ZNF746 JRKL BBX GLYR1 ETS1 RFX2 ZSCAN12 ZNF527 WIZ ZNF484 ZGPAT FOXO3 CASZ1 SETDB1 FOXO1 ZNF526 TSHZ3 NKX3-1 KIN ZNF660 GLMP ZNF398 ZNF395 ERF ANKZF1 ZBTB25 THRA ZNF600
Column: pone.0233543.s015.xlsx-Expressed_in_immune_cells-Gene_Symbol_Illumina

Genes (522): SP9 HNF4A ZNF774 SP5 HNF4G BARX1 NKX2-1 TIGD4 ZNF726 ZNF491 HOXB8 TBXT ZFPM2 FOXD3 SIM2 PROX1 PRDM6 ZNF705B HOXB13 POU6F2 ZNF729 VAX1 GATA1 NHLH2 HMX3 DLX4 ZBTB7C RARB GSC2 ZSCAN10 ZIM2 DPF1 EGR4 PKNOX2 ASCL3 PBX1 HMX1 CUX2 TFDP3 NR2F1 ASCL4 HOXB7 CRX FOXL2 TBX5 PAX1 NKX6-2 ONECUT2 SCRT2 ETV1 HAND1 FOXC1 HOXD9 HOXD13 SHOX PAX3 HOXA6 ZIM3 DZIP1 POU4F3 NKX2-4 NR5A2 SMAD9 ATOH1 TEAD3 PRRX2 ZFP2 ARID3C TFAP2B CBX2 HSFY1 FOXP2 ZNF728 HOXD4 ZBED2 EVX1 CTCFL HOXC11 ZNF750 ZIC4 POU5F1 ZIC2 ZSCAN23 PITX2 ZNF648 ZIC5 GATA4 GFI1B DPRX MYOG FOXO6 MYF5 GATA2 ISL1 SIX6 ETV4 POU1F1 HOXB9 NPAS3 EN2 NKX2-3 POU3F1 GRHL2 FOXF1 NPAS4 NEUROD6 ZIC3 FOXA1 DLX2 DLX1 BARHL2 LIN28A ZNF442 MEOX2 ZNF215 ZBTB8B HOXB1 ZNF221 CPEB1 TAL2 DMRTB1 BARX2 TBX3 FOXB1 ZNF705D MEIS1 SPIC GSX1 PAX7 ZNF334 DMRTA1 MEIS2 EMX2 ZNF676 GLIS1 ZNF560 SP8 FOXD4L4 ZFHX4 FOXN4 NKX6-1 HOXA4 HNF1A NEUROG1 NR2F2 ZFP42 THAP10 SOHLH1 FOXD4L1 NR1H4 HIF3A SKOR1 ZNF521 ONECUT1 TBX2 HOXC8 ZNF385B PRRX1 ZNF572 SCRT1 PTF1A HOXA13 SOX11 NR1I2 MYCN OVOL3 HOXA1 HSFX1 L3MBTL1 ISX NKX2-8 LBX1 GSX2 HOXD1 FOXC2 BCL6B ZNF492 PRDM9 SHOX2 SOX21 LHX9 SOX9 HOXB6 HOXA5 SOX18 ZNF713 DMRTA2 ZNF732 OTP NANOGP8 ZNF727 ZNF541 DMBX1 PAX9 RBPJL PRDM14 LHX5 SOX15 SALL4 HOXA3 ZNF705A DUX1 RXRG ZSCAN4 POU2F3 ALX1 ZNF19 SP6 ZNF578 PHOX2A FAM170A TCF7L1 HOXC13 FEZF2 OLIG3 CDX2 HES4 TLX1 NANOGNB LHX8 SIX3 ARGFX SALL3 BHLHE23 FOXL1 ZNF695 HES7 FOXF2 CDX1 HES3 PAX4 YBX2 SIM1 GATA5 EVX2 KLF17 ZNF114 IRX2 MIXL1 DLX3 GCM2 ZNF705G SOX30 MSX2 GLI2 ASCL5 HSF4 DMRT2 SP7 HNF1B EBF2 SOX10 LHX1 BNC1 SOX6 HEYL DACH2 SOX17 MECOM FOXN1 HOXB5 BHLHE22 GRHL1 HMGA2 NR2E1 ZNF425 DMRT1 MYRFL TBPL2 CBLL2 ZNF682 MESP2 HOXD12 ZNF280A NFIB ZNF771 DBX2 OTX2 TCF23 FOXE1 FERD3L HSFX2 NEUROG3 TGIF2LY MSGN1 FOXI2 ESRRB NFATC4 ZNF177 HAND2 PKNOX1 FOXD4L5 NKX2-6 GSC TBX4 ASCL1 RHOXF2 SOX1 FOXB2 KLF1 HOXC5 ZNF385C TLX3 KLF15 ZNF536 POU3F4 KCNIP3 NHLH1 FOXE3 PAX2 ETV2 TBX18 ZNF679 MYT1L MSANTD1 ZNF66 FOXA3 EN1 ZBTB8A E2F8 ZNF99 LMX1B FOXD4L6 LEUTX KLF14 TEAD4 NANOG TWIST2 PRDM16 DUX4 ANHX PITX3 MYOD1 FOXA2 HOXC10 TBX10 UNCX HELT DRGX MYF6 SALL1 FOXI1 CPXCR1 NEUROD2 POU3F3 ZNF488 FOXR1 ZNF730 CCDC17 ESRRG NKX1-2 BSX ZSCAN1 PRDM12 NKX1-1 SEBOX ALX4 FOXR2 HOXD8 FEV GBX2 LHX4 POU4F2 LHX2 CENPA ONECUT3 ZNF878 ZNF724 ZSCAN5B PEG3 TPRX1 PRDM13 INSM2 SOX2 POU4F1 SCAND3 TP73 LIN28B IRX1 SOX3 ZNF479 ALX3 FOXD1 TBR1 TBX22 FIGLA ZNF423 WT1 HMX2 NEUROG2 GRHL3 CDX4 FOXD4 SPDEF CCDC169-SOHLH2 ATOH7 TBX15 ZIC1 NEUROD1 VAX2 OSR2 TERB1 ZNF385D NOTO NEUROD4 YY2 RHOXF2B TFAP2A TBX6 SNAI2 NR5A1 NKX3-2 BHLHA15 PGR SCX BARHL1 NOBOX FOXG1 DLX6 ZNF804B FOXS1 GBX1 NKX2-5 RAX2 PHOX2B ZNF625 RFX8 ERG HOXC12 IRX3 HOXA7 SRY SIX4 TCF15 BHLHA9 HOXA2 LHX6 IRX5 HOXD10 DMRT3 CREB3L3 TAL1 SKOR2 NR2E3 ZNF716 RFX6 DMRTC2 ESX1 AIRE HOXD3 RORB HSFY2 TCF21 ZNF98 FEZF1 HOXC6 HOXC9 TLX2 TBX20 NKX6-3 FOXI3 ZSCAN5C ZNF311 FOXQ1 SOHLH2 CXXC4 ZNF534 TCF24 HOXA9 ZNF843 IRX4 SPZ1 PROP1 HEY2 SIX2 POU5F1B ZNF556 DUX3 ELF3 NKX2-2 DUXA RFX4 PITX1 EMX1 LHX3 ZNF454 TEAD1 PURG CSRNP3 ELF5 TBX1 MSX1 TFAP2D LMX1A FOXD4L3 ZNF610 HES5 POU5F2 IRX6 VSX2 OVOL2 VSX1 MESP1 DBX1 MKX SIX1 CREB3L1 NR0B1 DACH1 ZNF735 POU3F2 RHOXF1 ZNF214 SOX14 HOXA11 DLX5 MNX1 NPAS1 ZNF157 MLXIPL HOXD11 TGIF2LX
Column: pone.0233543.s015.xlsx-Not_expressed_in_immune_cells-TF_Symbol

Genes (510): CDX2 DPRX ZNF541 SOX11 ZNF280A ZSCAN5B ZSCAN10 PROX1 ZNF157 BHLHA9 TCF24 SMAD9 SOX18 MSX2 HOXC12 POU1F1 PURG SEBOX NR1I2 MSANTD1 PKNOX2 DRGX IRX6 RXRG POU4F1 SPZ1 BARX2 ZNF221 HOXD12 HOXC9 NR1H4 HOXB1 SIX1 OTP ZNF214 TFAP2B FOXD4L6 DMRT1 GATA4 NKX2-6 DMBX1 RHOXF2B ZNF648 HMX2 THAP10 CREB3L3 TGIF2LX FOXS1 ASCL4 HAND2 HOXD11 PEG3 LIN28A ONECUT1 NOTO NFATC4 LIN28B SOX9 FOXG1 HOXA4 ZNF679 ZNF425 NOBOX MYF6 ZNF705A SIM2 HOXA2 CDX1 RFX8 ISX LHX6 NR2E1 FOXF1 OTX2 MIXL1 PAX4 FOXB2 ZNF878 RHOXF2 PROP1 PAX9 DLX4 PAX2 HNF1A ZBTB8B ZBTB8A HSFX1 UNCX NKX2-1 ZNF536 HSFX2 GSX1 DPF1 HOXD10 MLXIPL ZNF713 IRX5 ZNF735 FOXO6 LHX1 DLX1 PHOX2B PAX3 ZNF695 FOXD4L4 ZNF729 FOXR2 FOXF2 ASCL3 TBX18 ZNF804B TBX15 LHX9 YBX2 FOXD4L5 PAX7 ZSCAN1 NPAS3 LHX8 CPEB1 HOXC11 LMX1B GLIS1 TFAP2A NFIB MESP1 LMX1A FOXA2 FEV RARB TBX20 ZNF705D ALX3 SOX15 SOX3 VAX2 EMX1 HOXD9 POU4F3 ZIC3 ZNF843 MYOG ZNF492 FOXB1 PRDM9 BHLHE22 HNF1B NKX1-2 YY2 PRRX1 ZNF625 CCDC17 ASCL1 SIX6 HELT EVX2 PRDM14 CXXC4 FOXD3 HOXA3 NPAS4 HEY2 HOXC8 TBX6 HOXD13 GATA2 ZSCAN4 TCF15 FOXI3 SOX2 GLI2 HAND1 NKX2-4 HOXA13 BARX1 PRDM16 NHLH1 HOXA11 LEUTX VAX1 ZBED2 ELF5 HOXB8 TIGD4 HOXA6 PITX3 DLX2 POU3F1 ZNF774 NANOGNB ZNF716 ZNF724 ZFP42 ZNF385D SOX1 FOXA1 POU6F2 TFAP2D TLX2 SOX14 ZNF491 ZNF423 HOXC6 IRX4 PBX1 TCF21 DLX6 EGR4 GSC2 GSX2 TBX4 HOXC10 ZNF682 POU3F2 TBX1 SALL3 ZNF177 IRX2 SP8 EVX1 ZNF727 OVOL2 FERD3L TFDP3 ZIM2 LHX4 POU2F3 FAM170A TLX3 HOXB6 ERG LBX1 HSFY2 PRDM12 HOXC5 CPXCR1 ATOH7 MKX CCDC169-SOHLH2 ZFP2 RFX4 ASCL5 E2F8 ZNF215 KLF15 ZNF578 DZIP1 NR2E3 HES7 RBPJL SPIC NKX6-3 MNX1 POU5F1B NEUROD6 ZNF610 NEUROD4 OLIG3 HES4 BHLHA15 MSX1 ISL1 CSRNP3 HMX3 TGIF2LY FOXP2 ZNF705G GRHL2 HOXD3 SOX6 PHOX2A SCRT2 PITX1 ZNF479 OSR2 ELF3 NEUROG2 L3MBTL1 ZNF114 ZIM3 OVOL3 ZFPM2 NEUROD2 SCRT1 DMRT2 BSX SCX ZNF385C CDX4 NANOG TERB1 ZNF771 TBX10 ZFHX4 SRY TEAD4 FIGLA DMRTA1 CREB3L1 RFX6 NKX2-2 MYF5 ALX4 PGR FOXA3 DBX2 HES5 FOXI2 HOXA7 PRDM6 HIF3A ETV1 NEUROD1 PAX1 SIM1 ONECUT3 ARID3C ZNF705B PRDM13 NKX6-1 RAX2 ZNF98 SOX17 GATA1 VSX2 FOXQ1 BHLHE23 FOXD4L1 GATA5 NEUROG3 PITX2 NR5A2 TEAD1 TEAD3 GCM2 BARHL1 LHX5 MYRFL TBR1 MECOM CBLL2 NR5A1 MYOD1 HOXA5 FOXE1 ETV4 SP7 DACH2 DMRTC2 POU5F2 ZNF750 ZNF99 RHOXF1 CUX2 SOX10 FOXD4 EN2 MYCN HOXB7 FOXN1 SNAI2 VSX1 FOXE3 NKX3-2 FEZF2 SKOR1 HOXC13 ZNF728 DUXA TAL2 NHLH2 CTCFL CENPA HOXD4 DMRTB1 SOX21 TPRX1 ZNF442 DMRTA2 SP5 ZIC4 FOXR1 GFI1B SP9 ZSCAN23 HNF4A SKOR2 FOXN4 EN1 INSM2 TCF7L1 SIX3 SALL1 ZNF488 MYT1L FEZF1 HEYL IRX3 ZNF521 HSFY1 TWIST2 POU3F4 SP6 ANHX FOXC1 HOXB5 HMGA2 NKX2-3 TP73 ZNF534 HSF4 ESRRB ZNF726 BCL6B ZNF676 ZNF730 EMX2 NEUROG1 GBX1 GRHL3 TBXT IRX1 POU4F2 DLX3 LHX2 TLX1 ZIC5 ZIC1 WT1 KLF1 PTF1A HOXA1 SHOX2 NR0B1 POU5F1 SCAND3 FOXL1 KCNIP3 TCF23 GBX2 SPDEF ZNF385B CRX RORB SHOX MSGN1 SIX2 FOXD1 ZNF572 ZNF560 TAL1 DMRT3 GRHL1 DACH1 CBX2 TBPL2 SIX4 MEIS2 HOXB9 HOXA9 ZNF556 ARGFX MEOX2 GSC ZNF732 ESX1 ZIC2 ALX1 SOX30 FOXC2 LHX3 ATOH1 TBX22 SOHLH1 DLX5 NPAS1 SALL4 HOXB13 HOXD1 NKX6-2 ZNF334 HMX1 MEIS1 TBX3 HES3 FOXI1 ZNF19 ZNF311 TBX2 PRRX2 FOXL2 NKX2-8 ETV2 ZNF454 SOHLH2 ONECUT2 HNF4G BARHL2 MESP2 DBX1 FOXD4L3 TBX5 ZBTB7C NKX2-5 AIRE POU3F3 EBF2 KLF17 ESRRG HOXD8
Column: pone.0233543.s015.xlsx-Not_expressed_in_immune_cells-Gene_Symbol_Illumina

Genes (45): EP300 STAT5A IKZF1 BCL11A USF1 BCLAF1 MYC RCOR1 SPI1 NR2C2 EZH2 BRCA1 E2F4 MAX NFYB NRF1 PBX3 NFATC1 SIX5 FOXM1 SP1 YY1 RFX5 NFYA MXI1 TAF1 ZBTB33 ELF1 REST ELK1 CEBPB EBF1 ETS1 PML GABPA ZZZ3 SRF ZNF143 BCL3 TCF3 MTA3 TCF12 STAT3 RXRA POLR2A
Column: pone.0233543.s017.xlsx-Summary_of_TFBS_enrichments-TF_Symbol; pone.0233543.s017.xlsx-Summary_of_TFBS_enrichments-Gene_Symbol
Caption: **S7 Table**  Summary of transcription factor binding site or TFBS enrichments from the ENCODE project.Empirical ChIP-Seq data in the GM12878 immortalized B cell line was used within the promoters of the genes within each module associated with B lymphocytes (P ≤ 0.05).(XLSX)  Click here for additional data file

Genes (13): POU2F2 CTCF FOXO1 PRDM1 SPI1 RUNX1 TCF3 IKZF1 EBF1 POU2AF1 SPIB IRF8 XBP1
Column: pone.0233543.s018.docx-0-TF_Gene_Symbol
Caption: **S8 Table**  Literature review of key transcription factors involved in B-cell differentiation and maturation.*** The TFs IRF4, PAX5, and BACH2, along with the absence of BCL6, have been reported to also play a role in the maturation of mature naïve to memory B cells. (26751566); Number in parenthesis is PMID number, which is the unique identifier number used in PubMed for each article.(DOCX)  Click here for additional data file

Paper: PMC7259617
